Paper: PMC10256227
Gene lists read by software from the paper's tables and supplementary files (Rummagene). Names were converted to human gene symbols, whatever the organism studied; row order is not kept.

Column: nihms-1899970.pdf-0-Unnamed_1
Genes (10): SCUBE2, ESR1, ERBB2, AURKA, MYBL2, PGR, GRB7, CD68, BAG1, GSTM1
